Paper: PMC6814857
Source: Rummagene, which extracts columns of genes from supplementary tables. Genes are given as human symbols even where the study used another organism, and not in the table's order.

Column: 41598_2019_Article_51813.nxml--Unnamed_0
Caption: was done using the TaqMan assay with primers specific to each target gene (Table **1**)  Primer sequences specific to target genesIL-5IL-13IL-17AAhRMMP-1MMP-9MMP-12GADPH
Genes (5): IL13, IL17A, IL5, MMP12, MMP9
